Gene lists read by software from the paper's tables and supplementary files (Rummagene). Names were converted to human gene symbols, whatever the organism studied; row order is not kept.

Genes (2444): A2M, AASDH, ABCA1, ABCA5, ABCA8, ABCA9, ABCB1, ABCC9, ABCD2, ABCG1, ABHD13, ABHD5, ABI2, ABI3, ABLIM1, ABLIM2, ACADSB, ACAN, ACKR4, ACSBG2, ACSL6, ACTRT3, ACVR1, ACVR1C, ACVR2A, ACY3, ADAM12, ADAM19, ADAM21, ADAM23, ADAMTS1, ADAMTS2, ADAMTSL5, ADGB, ADGRB3, ADGRG1, ADGRG6, ADM, ADTRP, AFAP1, AFAP1L1, AFAP1L2, AFDN, AFF3, AFG2A, AGAP1, AGFG2, AGR2, AGTR1, AHR, AHSP, AIF1, AIM2, AJAP1, AJM1, AK5, AK9, AKAP11, AKAP12, AKAP19, AKAP5, AKAP6, AKNAD1, AKTIP, ALAS2, ALG2, ALKAL2, ALKBH8, ALMS1, ALOX5, ALOXE3, ALPK2, AMFR, AMIGO1, AMIGO2, AMZ1, ANGPT1, ANGPTL2, ANK1, ANK3, ANKAR, ANKEF1, ANKH, ANKRD1, ANKRD22, ANKRD28, ANKRD31, ANKRD39, ANKRD44, ANKRD55, ANKRD7, ANKS1B, ANO2, ANO9, AP3M2, APBA2, APBB1, APC, APLP2, APOBEC3A, APOBEC3G, APOBEC3H, APOD, APOE, APOL6, APOOL, AQP1, AQP10, AQP3, AQP9, ARAP2, AREG, ARFGEF3, ARG1, ARHGAP12, ARHGAP24, ARHGAP29, ARHGAP31, ARHGAP5, ARHGAP8, ARHGEF10, ARHGEF25, ARHGEF3, ARHGEF4, ARID5B, ARK2C, ARL13A, ARL13B, ARL4C, ARL6, ARL9, ARMH2, ARPP21, ARRDC2, ARRDC5, ARSA, ASAH2B, ASAP3, ASB1, ASGR2, ASPDH, ASPHD2, ASPM, ASPN, ASTE1, ATM, ATOSA, ATP1A3, ATP2B1, ATP2B3, ATP6V1G3, ATP7A, ATP8A1, AUTS2, AVPR1A, AXIN2, AZU1, B2M, B3GALT2, B3GAT1, B3GNT3, B3GNT7, B4GALT1, BAALC, BACE2, BACH2, BANK1, BBS4, BCHE, BCL11B, BCL2, BCL2A1, BCL2L11, BCL6, BCL9L, BCLAF3, BEX1, BFSP1, BGLAP, BHLHE22, BHLHE41, BICDL1, BIN1, BIRC3, BLK, BLNK, BLOC1S3, BLVRB, BMAL1, BMERB1, BMP3, BMP5, BMPER, BNC2, BNIP3, BOK, BOLL, BPGM, BPI, BTBD8, BTBD9, BTG2, BTLA, BTNL9, C11orf42, C11orf65, C11orf91, C12orf42, C12orf60, C15orf40, C17orf100, C19orf12, C19orf18, C1GALT1C1L, C1QA, C1QB, C1QC, C1QTNF1, C1QTNF9, C1orf115, C1orf146, C1orf21, C20orf202, C2orf15, C2orf66, C5AR1, C6orf163, C7, C7orf25, C7orf57, CA1, CA12, CA2, CA3, CAB39L, CABCOCO1, CABP5, CACNA1A, CACNA1D, CACNA1I, CACNA2D2, CACNB4, CADM1, CADM2, CADPS2, CALB2, CALCRL, CALD1, CALHM6, CALM1, CALY, CAMK2B, CAMK2D, CAMK2N1, CAMK4, CAMKV, CAPN14, CAPRIN2, CAPSL, CARD11, CARMIL1, CARMIL3, CASD1, CASP12, CASP8, CASQ1, CATSPERB, CAV1, CAVIN1, CAVIN2, CBLB, CBLN3, CBR3, CBX7, CC2D1B, CCDC102B, CCDC121, CCDC141, CCDC146, CCDC152, CCDC171, CCDC186, CCDC191, CCDC3, CCDC50, CCDC66, CCDC68, CCDC7, CCDC80, CCDC81, CCDC9, CCL1, CCL13, CCL15, CCL18, CCL2, CCL21, CCL23, CCL4L1, CCL4L2, CCL5, CCL8, CCN2, CCNI2, CCR4, CCR5, CCR6, CCR7, CCR8, CCR9, CCSER1, CCSER2, CCT8L2, CD14, CD160, CD163, CD1B, CD1C, CD1D, CD1E, CD2, CD200R1, CD207, CD22, CD226, CD24, CD247, CD27, CD274, CD28, CD300E, CD36, CD3D, CD3E, CD3G, CD40LG, CD47, CD48, CD5, CD5L, CD6, CD69, CD7, CD79A, CD79B, CD83, CD8A, CD8B, CD8B2, CD9, CD96, CDC14A, CDC14B, CDC37L1, CDC50B, CDH11, CDH20, CDH22, CDHR1, CDK5R1, CDK6, CDKL2, CDKN1C, CDKN2B, CDR2, CEACAM1, CEACAM21, CEACAM3, CEBPD, CELF4, CEMIP2, CENPE, CENPF, CEP104, CEP112, CEP120, CEP126, CEP128, CEP135, CEP15, CEP162, CEP290, CEP70, CEP78, CEP85L, CERS3, CES1, CFAP206, CFAP276, CFAP298-TCP10L, CFAP44, CFAP45, CFAP52, CFAP58, CFAP91, CFD, CFH, CGRRF1, CH25H, CHD5, CHD7, CHGA, CHI3L1, CHI3L2, CHIC1, CHIC2, CHL1, CHM, CHN1, CHN2, CHRNA7, CHST15, CILK1, CILP, CIMAP2, CISH, CLBA1, CLC, CLDN23, CLEC10A, CLEC18A, CLEC18B, CLEC2A, CLEC4A, CLEC4C, CLEC4F, CLEC6A, CLEC7A, CLIC2, CLIC3, CLIC5, CLIP4, CLMN, CLNK, CLOCK, CLSTN3, CMC1, CMKLR1, CMTM4, CMTM8, CNDP1, CNOT4, CNOT9, CNR1, CNRIP1, CNTN5, COBLL1, COG6, COL11A1, COL14A1, COL16A1, COL19A1, COL1A1, COL1A2, COL3A1, COL4A1, COL4A3, COL4A4, COL4A5, COL5A1, COL6A3, COL8A1, COLQ, COMMD3, COMP, COQ10A, CORO2B, COXFA4L3, CP, CPA3, CPA6, CPEB3, CPEB4, CPLX2, CPM, CPNE5, CPVL, CR1, CRABP2, CREB5, CREBL2, CREM, CRH, CRHBP, CRIM1, CRIP1, CRIP2, CRISPLD2, CROT, CRTAM, CRY1, CRYBG3, CRYGN, CSF1, CSGALNACT1, CST3, CST7, CSTA, CTLA4, CTSG, CTSK, CTSL, CTSS, CUZD1, CX3CR1, CXCL10, CXCL12, CXCL13, CXCL2, CXCL3, CXCL6, CXCL8, CXCL9, CXCR1, CXCR3, CXCR5, CXCR6, CYB5D2, CYBB, CYFIP2, CYP1B1, CYP24A1, CYP2F1, CYP4V2, CYP7B1, CYRIA, CYSLTR2, DAAM1, DACT1, DCAF17, DCAF4L1, DCN, DCPH1, DCST2, DCUN1D4, DDHD1, DDIT4, DDIT4L, DDR1, DDX43, DDX60, DEFA4, DEFB1, DEMA1, DENND11, DENND2C, DENND2D, DENND5B, DERL3, DGKA, DGKE, DGKH, DGKK, DHDH, DHRS13, DHRS3, DHX16, DIP2C, DIPK1A, DIPK2A, DIRAS3, DKK1, DKK3, DKK4, DLEC1, DLG3, DLG5, DLGAP5, DMKN, DMXL2, DNAH11, DNAH12, DNAH6, DNAH8, DNAI3, DNAJB13, DNAJB9, DNAJC27, DNASE1, DNASE1L3, DNHD1, DNTT, DOCK9, DOK6, DOK7, DOP1A, DORIP1, DPP4, DPP6, DPYSL4, DRC11, DRC2, DRC7, DRC9, DSC1, DSP, DST, DSTYK, DTHD1, DTX1, DTX3, DUOX2, DUSP1, DUSP16, DUSP2, DUSP4, DUSP5, DUSP6, DUSP8, DYNC2I1, DYNLT2, DYRK2, DZIP3, E2F7, EAF1, EBF1, EBF3, EBLN1, ECRG4, ECT2L, EDA, EDAR, EDIL3, EDN1, EDN3, EDNRA, EDNRB, EDRF1, EEIG1, EFHB, EFNB2, EGLN3, EGR1, EGR2, EGR3, EHD3, EID3, EIF2AK3, EIF5A2, ELANE, ELAPOR1, ELAPOR2, ELAVL4, ELL2, EMB, EML4, EML5, EMP1, EN1, ENAH, ENAM, ENC1, ENDOD1, ENO4, ENPEP, ENPP3, ENPP4, ENPP5, ENTPD4, EOGT, EOMES, EPHA10, EPHA2, EPHA4, EPHB1, EPHB6, EPHX4, EPPK1, EPS8, EPSTI1, EPX, ERCC4, ERCC6, ERCC6L2, EREG, ERICH3, ERICH4, ERMN, ERN1, ERRFI1, ERVFRD-1, ERVH48-1, ESCO1, ESM1, ESYT3, ETAA1, ETNK2, ETS1, ETV1, ETV7, EVL, EXOC2, EXOC6B, EXOC8, EXPH5, F10, F13A1, F2R, F2RL2, F5, FABP3, FABP4, FABP5, FAM110C, FAM111B, FAM133A, FAM13A, FAM153A, FAM161B, FAM167A, FAM169A, FAM177A1, FAM177B, FAM181B, FAM184A, FAM199X, FAM217B, FAM221B, FAM222A, FAM227B, FAM3C, FAM76A, FAM8A1, FANCM, FANK1, FAP, FAS, FASLG, FAT1, FBLN5, FBLN7, FBXL17, FBXL4, FBXO2, FBXO21, FBXO3, FBXO32, FBXO33, FBXW10B, FBXW7, FCER1A, FCER1G, FCGBP, FCGR2B, FCGR3A, FCGR3B, FCHO2, FCMR, FCN1, FCRL1, FCRL2, FCRL3, FCRL5, FCRL6, FCRLA, FEM1A, FEM1C, FERMT2, FEZ1, FGD2, FGD4, FGD6, FGF10, FGF14, FGF9, FGFBP2, FGL2, FHAD1, FIGN, FKBP11, FKBP5, FLACC1, FLT1, FLT3, FLT3LG, FLVCR1, FMN1, FMNL2, FMNL3, FMO2, FMO3, FMOD, FN1, FNBP1L, FNDC7, FOLR2, FOXA1, FOXD1, FOXE1, FOXJ1, FOXL1, FOXN4, FOXO1, FOXP3, FPR1, FRG2C, FRK, FRMD3, FRMD4B, FRMPD3, FRS2, FRZB, FSCN3, FSIP2, FST, FSTL1, FTH1, FTL, FUCA1, FXYD1, FXYD2, FYB1, FYCO1, FYN, FZD3, G0S2, GABBR1, GABRA4, GABRB1, GABRB2, GABRB3, GADD45B, GADL1, GAL3ST4, GALM, GALNT3, GALNT4, GALNTL6, GAREM1, GARRE1, GAS2L2, GATA2, GATA3, GATA6, GBP1, GBP3, GBP4, GBP5, GCH1, GCNA, GCNT4, GDAP1, GDF15, GDF7, GEM, GHSR, GIMAP1, GIMAP4, GIMAP5, GIMAP6, GIMAP7, GIMAP8, GIN1, GIPC2, GJB6, GK5, GKAP1, GLCCI1, GLDN, GLIS3, GLP2R, GLYATL2, GMEB2, GNAO1, GNG11, GNG2, GNGT2, GNLY, GNRH1, GOLGA7B, GORAB, GPAM, GPM6A, GPM6B, GPR143, GPR15, GPR155, GPR171, GPR174, GPR179, GPR18, GPR183, GPR22, GPR45, GPR65, GPR75, GPR78, GPR88, GPRASP1, GPRC5B, GPRIN3, GPX2, GRAMD2B, GRAP2, GREB1L, GREM1, GREM2, GRIN2C, GRIN3A, GRK5, GRM2, GRPEL2, GSTM3, GUCA2A, GUCY1A1, GYPA, GYPB, GYPE, GZMA, GZMB, GZMH, GZMK, H1-0, H1-3, H1-5, H2AC11, H2AC14, H2BW2, H4C3, H6PD, HABP4, HAPLN1, HAUS3, HBA1, HBA2, HBB, HBD, HBE1, HBEGF, HBG1, HBG2, HBM, HCFC2, HDAC9, HDC, HDGFL3, HEATR9, HECTD4, HEG1, HELB, HELQ, HEMGN, HEPHL1, HERC5, HERC6, HERPUD1, HES1, HES4, HFM1, HGF, HHIP, HIC2, HIP1R, HIPK2, HIVEP1, HIVEP2, HKDC1, HLA-B, HLA-DPA1, HLA-DPB1, HLA-DQA1, HLA-DQB1, HLA-DRB1, HLA-DRB5, HLCS, HLF, HMGB1, HMGB2, HMHB1, HMMR, HOOK1, HOPX, HOXB3, HOXC4, HPCAL4, HPGD, HPGDS, HPX, HRAS, HRK, HRNR, HS3ST3B1, HS3ST5, HSD17B3, HSP90B1, HSPA1L, HSPA5, HTR2B, IBSP, ICOS, ID3, ID4, IER3, IFI27, IFI30, IFI44L, IFI6, IFIH1, IFIT1, IFIT1B, IFIT2, IFIT3, IFIT5, IFITM1, IFITM10, IFNG, IFT80, IFT88, IGF1, IGF1R, IGF2, IGFBP3, IGFBP5, IGFBP6, IGHMBP2, IGIP, IGLL1, IGLL5, IGSF11, IGSF3, IGSF6, IKZF2, IKZF3, IL10RA, IL12RB2, IL13, IL17C, IL17RB, IL18R1, IL18RAP, IL1B, IL1R1, IL1R2, IL1RN, IL21, IL21R, IL22, IL23A, IL2RA, IL2RB, IL32, IL33R, IL4I1, IL5RA, IL6, IL6ST, IL7R, INHBA, INPP4A, INPP4B, INPP5K, INSIG2, INTS2, INTS6L, IPCEF1, IQSEC1, IQUB, IRAG1, IRF4, IRF8, IRS2, IRX6, ISG15, ISG20, ISM1, ITGA11, ITGA2, ITGAD, ITGAX, ITGB3, ITGBL1, ITIH5, ITK, ITM2A, ITPKB, ITPR3, IZUMO1, JADE2, JAG2, JAKMIP1, JAKMIP2, JAML, JAZF1, JCHAIN, JHY, JMY, JUN, KALRN, KANSL3, KAT2B, KATNAL1, KBTBD13, KBTBD3, KCNA3, KCNG2, KCNH4, KCNH8, KCNJ10, KCNMA1, KCNQ3, KCNQ5, KCNS1, KCTD12, KCTD18, KCTD7, KDF1, KDM5D, KDM7A, KIAA0040, KIAA0319, KIAA0513, KIAA0825, KIAA1671, KIAA2012, KIF13B, KIF19, KIF21A, KIF21B, KIF3A, KIF3B, KIF5A, KIF5C, KIFC2, KIR2DL3, KIR2DL4, KIR2DS4, KIR2DS5, KIR3DL1, KIR3DL2, KIRREL2, KISS1R, KIT, KITLG, KL, KLF11, KLF12, KLF6, KLF9, KLHDC7B, KLHL10, KLHL11, KLHL14, KLHL27, KLHL28, KLHL3, KLHL36, KLRB1, KLRC1, KLRC2, KLRC3, KLRC4, KLRD1, KLRF1, KLRG1, KLRK1, KPNA5, KPNA7, KRABD2, KRT1, KRT16, KRT17, KRT72, KRT73, KRT77, KRT79, KRT86, KY, L3HYPDH, LAG3, LAIR2, LAMA2, LAMA4, LAMP3, LARGE1, LARGE2, LAT, LAX1, LAYN, LBH, LBP, LBX2, LCK, LCN10, LCN6, LCORL, LDB2, LDLRAD4, LEF1, LEPR, LGALS2, LGALS3, LGALSL, LGMN, LGR6, LHFPL3, LIF, LIFR, LIG4, LILRA4, LILRA5, LILRB1, LILRB2, LILRB3, LIM2, LINGO2, LINGO4, LINS1, LIPN, LMAN1L, LMNA, LMO4, LMO7, LMTK2, LNX2, LOC102723475, LOC728743, LPAR5, LPAR6, LPIN2, LPL, LRATD2, LRFN3, LRIG1, LRIT3, LRP1, LRP10, LRP1B, LRP2BP, LRRC34, LRRC38, LRRC40, LRRK2, LRRN1, LRRN3, LRRTM3, LRTM3, LSMEM1, LTA, LTA4H, LTB, LTBP1, LTBP2, LTF, LUM, LVRN, LY9, LY96, LYPD1, LYPD2, LYST, LYVE1, LYZ, MACC1, MACROD2, MADCAM1, MAF, MAFB, MAFF, MAGEE1, MAGI3, MAL, MAL2, MAMDC2, MAML2, MAN1A1, MAOB, MAP1A, MAP1B, MAP2, MAP2K6, MAP3K19, MAP3K8, MAP3K9, MAP6, MAP9, MAPK10, MAPK13, MARCKS, MARCO, MAST3, MAST4, MATCAP2, MATN1, MB21D2, MBOAT4, MC1R, MCC, MCEMP1, MCF2, MCOLN2, MCOLN3, MCTP2, MDGA1, MDGA2, MECOM, MED12L, MEGF10, MEI4, MEOX1, METTL18, METTL25, MFAP3L, MGARP, MGAT4A, MGAT4C, MICALL2, MID1, MID2, MINAR1, MIP, MISO1, MKI67, MKX, MLH3, MLLT11, MLLT3, MMAA, MME, MMP1, MMP12, MMP7, MMP9, MMRN1, MNDA, MOAP1, MORC4, MOSMO, MOSPD2, MPEG1, MPIG6B, MPO, MPP7, MPZL2, MRC1, MROH5, MROH9, MS4A1, MS4A10, MS4A14, MS4A2, MS4A3, MS4A6A, MS4A7, MSANTD2, MSANTD4, MSI2, MSMO1, MSS51, MT-ND4, MT1A, MT1E, MT1G, MT1H, MT1M, MT1X, MT2A, MTCL3, MTERF4, MTMR1, MTMR8, MTRFR, MTSS1, MTUS1, MTX3, MUC16, MUC3A, MUC6, MVP, MX1, MYBL1, MYF6, MYL9, MYLK, MYO15A, MYO1H, MYO3A, MYO5A, MYO5B, MYO6, MYOZ1, MZB1, NAA30, NAALAD2, NAIF1, NAMPT, NAP1L2, NAP1L3, NAP1L5, NAV1, NBEA, NBEAL1, NCALD, NCAM1, NCK2, NCKAP1, NCR1, NCR3, NDFIP2, NDRG3, NDST2, NEB, NEBL, NECTIN3, NEDD1, NEDD9, NEFL, NEGR1, NEIL1, NEK10, NEK11, NEK3, NELL2, NETO1, NEU4, NEUROD1, NEUROD2, NEXMIF, NFATC2, NFIA, NFIL3, NFKBIA, NGEF, NHS, NIBAN3, NIPAL1, NIPAL4, NKG7, NKIRAS1, NKPD1, NKX3-1, NLGN4Y, NLRC3, NLRP14, NLRP2, NLRP7, NMRK1, NMT2, NNMT, NOXO1, NPAS2, NPHP3, NPL, NPR3, NPTX2, NR1D2, NR2C2, NR2F2, NR3C2, NR4A1, NR4A2, NR4A3, NRCAM, NRG1, NRIP1, NRP2, NSG1, NSMCE3, NT5E, NTN4, NTRK2, NTS, NUAK1, NUDT10, NUDT12, NUDT16, NUDT18, NUGGC, NUSAP1, NUTM2G, OAS3, OASL, OLFM1, OLIG1, OLIG2, OPTN, OR10P1, OR1C1, OR1J1, OR2B6, OR2D3, OR4M2, OR52N2, OR52N4, OSBP2, OSBPL3, OSM, OTUD1, OTUD6B, OTUD7A, OXNAD1, OXTR, P2RY10, P2RY13, P2RY14, PACSIN1, PAG1, PAGE5, PALLD, PALM2AKAP2, PALMD, PAPOLG, PAPPA, PAPSS2, PAQR9, PARM1, PARP15, PATE2, PATJ, PATL2, PAX5, PBX1, PBX4, PCDH1, PCDH12, PCDH15, PCDH17, PCDH18, PCDH8, PCDH9, PCDHB4, PCDHGA4, PCDHGA7, PCED1B, PCLO, PCNX2, PCOLCE2, PCSK1N, PCSK5, PCSK7, PCSK9, PDCD1, PDE12, PDE3B, PDE4B, PDE4D, PDGFA, PDGFB, PDGFD, PDGFRA, PDGFRB, PDIK1L, PDK1, PDK4, PDPK1, PDZD4, PDZRN4, PECR, PEG10, PEG3, PELI1, PEX1, PF4, PGAM2, PGAP1, PGBD2, PGBD4, PGGHG, PGLYRP1, PGLYRP2, PGM2L1, PHEX, PHLDA1, PHLDB2, PHOSPHO1, PHOSPHO2, PI16, PIGG, PIK3IP1, PIK3R3, PIK3R5, PIM2, PIP4K2C, PITPNC1, PITPNM2, PITX1, PKIA, PKIB, PLA1A, PLA2G2C, PLA2G4C, PLAAT2, PLAAT3, PLAC9, PLAG1, PLAT, PLAUR, PLBD1, PLCG1, PLCH1, PLCH2, PLCL1, PLCXD2, PLD5, PLEK, PLEKHA1, PLEKHA3, PLEKHG3, PLEKHH2, PLEKHM3, PLEKHS1, PLIN2, PLK2, PLN, PLPP3, PLPP4, PLSCR2, PLXDC1, PLXNA4, PMAIP1, PMCH, PNLDC1, PNMA3, PNPLA5, POC1B, PODN, POU2F2, POU4F1, POU5F1B, PP2D1, PPARD, PPBP, PPFIA1, PPM1E, PPM1K, PPM1L, PPP1R13B, PPP1R16B, PPP1R17, PPP1R1A, PPP1R26, PPP1R3C, PPP1R9A, PPP2R2B, PPP2R2C, PPP3CC, PRAME, PRDM1, PRDM10, PRDM4, PRDX2, PRDX4, PRF1, PRG2, PRG3, PRICKLE2, PRKAB2, PRKAG2, PRKCH, PRKCQ, PRKG2, PRL, PRLR, PRPH, PRPH2, PRR15L, PRR18, PRR5L, PRRG1, PRRT2, PRSS2, PRSS22, PRSS23, PRSS27, PRSS53, PRTN3, PRUNE1, PSAP, PTCH1, PTCHD1, PTGDR, PTGDS, PTGER4, PTGFR, PTGS2, PTP4A3, PTPN4, PTPRE, PTPRJ, PTPRK, PTPRS, PTX3, PVRIG, PYHIN1, PZP, QRFP, R3HCC1L, RAB11FIP4, RAB19, RAB27B, RAB30, RAB39A, RAB39B, RADX, RAG1, RALGPS2, RANBP3L, RANBP6, RAP1GAP2, RAP2A, RAPGEF5, RAPGEF6, RAPH1, RARB, RARRES2, RASAL3, RASD1, RASD2, RASGEF1A, RASGRF2, RASGRP1, RASGRP3, RASL10A, RASSF6, RASSF9, RBAK, RBBP5, RBM11, RBM38, RBM43, RBM44, RBMS3, RBP7, RBPJ, RCAN2, RCAN3, RCBTB2, REC114, RECK, REDIC1, REEP1, REM2, REP15, RESF1, RETN, RETREG1, REXO5, RFX3, RFX4, RGCC, RGL1, RGL4, RGMB, RGPD1, RGS1, RGS13, RGS18, RGS2, RGS7, RGS9, RGSL1, RHAG, RHEX, RHOB, RHOXF1, RIC3, RICTOR, RIMBP2, RIMS1, RIN2, RLN2, RMDN2, RNASE1, RNASE2, RNASE3, RNF111, RNF125, RNF144B, RNF152, RNF157, RNF17, RNF19B, RNF32, RNFT2, RNGTT, ROBO2, RORA, RORB, RPS6, RPS6KA5, RSAD2, RSPH14, RSPO3, RTKN2, RUBCN, RUBCNL, RUNX1T1, RUNX3, RWDD2A, RXRA, RYR2, S100A10, S100A12, S100A8, S100A9, S100B, S100P, S1PR1, S1PR3, S1PR5, SAGE1, SAMD12, SAMD3, SAMD4A, SAMD8, SAMD9, SAMD9L, SAMHD1, SAMSN1, SARM1, SAT1, SBK1, SCAI, SCG2, SCHIP1, SCIMP, SCML1, SCML4, SCN2A, SCN3A, SCN8A, SCN9A, SCUBE3, SCYL3, SDC1, SDC2, SDCBP2, SDK2, SDR16C5, SDR42E1, SDS, SEC11C, SEC24A, SEL1L, SEL1L2, SEL1L3, SELENBP1, SELENOM, SELENOP, SELENOV, SELL, SELP, SEMA3A, SEMA5A, SEMA6A, SENP7, SEPTIN4, SERINC5, SERPINA1, SERPINB1, SERPINB10, SERPINB2, SERPINB9, SERPINC1, SERPINE1, SERPINE2, SERPINF1, SESN2, SESN3, SETBP1, SFI1, SFMBT1, SFMBT2, SFRP4, SFRP5, SFTPA1, SGCD, SGCE, SGK1, SGMS1, SGPL1, SGPP1, SGTB, SH2B3, SH2D1A, SH2D1B, SH2D2A, SH2D3A, SH3BP5, SH3D19, SH3PXD2B, SH3RF2, SH3YL1, SHC3, SHD, SHISA2, SHISAL2A, SHOC1, SHTN1, SIDT1, SIGLEC10, SIGLEC6, SIPA1L1, SIRPG, SIRT1, SIT1, SKAP1, SKIL, SLA2, SLAIN1, SLAMF1, SLAMF6, SLAMF7, SLC11A1, SLC12A2, SLC13A3, SLC14A1, SLC15A4, SLC16A10, SLC16A6, SLC16A7, SLC17A1, SLC18A2, SLC1A7, SLC22A23, SLC24A4, SLC25A37, SLC26A11, SLC2A13, SLC2A4, SLC2A6, SLC30A10, SLC30A4, SLC31A2, SLC35D3, SLC35F3, SLC35G1, SLC38A11, SLC39A12, SLC39A5, SLC40A1, SLC41A1, SLC41A2, SLC43A2, SLC44A2, SLC46A3, SLC47A2, SLC4A1, SLC4A10, SLC4A1AP, SLC4A4, SLC4A7, SLC67A2, SLC6A16, SLC6A19, SLC6A4, SLC7A7, SLC7A8, SLC8A1, SLC9A2, SLC9A6, SLCO2A1, SLCO3A1, SLFN12, SLFN12L, SLFN13, SLFN5, SLIT1, SLITRK2, SLITRK4, SLITRK5, SMAD3, SMAD7, SMIM14, SMIM8, SMPD1, SMPD3, SMURF2, SNCA, SNPH, SNTB2, SNX30, SNX9, SOCS2, SOCS3, SORCS3, SOWAHA, SOX4, SOX5, SOX6, SP140, SP4, SPARCL1, SPATA13, SPATA31G1, SPATA31H1, SPATA6L, SPEF2, SPIB, SPIC, SPINK2, SPINK5, SPMIP10, SPMIP2, SPMIP7, SPOCK2, SPOCK3, SPON1, SPON2, SPOPL, SPP1, SPPL2A, SPRTN, SPTA1, SPTSSB, SRCIN1, SRD5A1, SRGN, SRPK3, SSC4D, SSR4, SSUH2, ST18, ST3GAL5, ST8SIA1, STAMBPL1, STAP1, STARD4, STAT1, STAT4, STEAP4, STK17A, STK39, STUM, STX2, STXBP5, STXBP6, SUCNR1, SULF2, SULT1B1, SULT4A1, SUSD4, SVEP1, SVIL, SYBU, SYCP2, SYDE2, SYNE1, SYNE2, SYNJ2BP, SYNJ2BP-COX16, SYNM, SYT11, SYT2, SYT7, SYTL2, SYTL3, SYTL5, TAAR1, TAC3, TACR1, TADA2B, TAFA1, TAGLN, TANGO6, TARP, TAS2R40, TAS2R42, TAS2R43, TAS2R5, TAS2R60, TBC1D30, TBC1D31, TBC1D32, TBC1D4, TBC1D9, TBL1X, TBX21, TC2N, TCAF1, TCAF2, TCEA3, TCEANC, TCERG1L, TCF4, TCF7, TCHP, TCL1A, TCN1, TCP11L2, TDO2, TDRD15, TDRD3, TDRD6, TDRD7, TDRD9, TDRKH, TDRP, TEAD1, TEAD3, TEKT5, TENM1, TENT5A, TENT5C, TERB1, TEX12, TEX29, TEX38, TF, TFRC, TGFA, TGFB3, TGFBI, TGFBR3, TGM1, THAP10, THBS1, THEMIS, THPO, THRB, THSD7A, TIAM1, TICAM2, TIFA, TIGD7, TIGIT, TIMD4, TIMP3, TJP3, TKTL1, TLCD4, TLE2, TLR1, TLR10, TLR3, TLR4, TLR5, TLR8, TM4SF1, TMCC2, TMCC3, TMEM107, TMEM116, TMEM139, TMEM169, TMEM171, TMEM181, TMEM196, TMEM204, TMEM221, TMEM232, TMEM238L, TMEM243, TMEM25, TMEM260, TMEM272, TMEM45B, TMEM63A, TMIE, TMIGD2, TMOD2, TMPRSS2, TMSB4X, TNC, TNF, TNFAIP2, TNFAIP3, TNFAIP6, TNFRSF13B, TNFRSF13C, TNFRSF17, TNFRSF18, TNFRSF19, TNFRSF1B, TNFRSF25, TNFRSF4, TNFRSF8, TNFRSF9, TNFSF10, TNFSF11, TNFSF14, TNFSF8, TNIK, TNIP3, TNNI2, TNRC6C, TOB1, TOGARAM2, TOP2A, TOX, TP53INP1, TP53INP2, TP53RK, TPD52, TPPP3, TPRG1, TPSAB1, TPSB2, TPSD1, TRABD2A, TRAF1, TRAF5, TRAF6, TRAK2, TRANK1, TRAPPC3L, TRARG1, TRAT1, TRDMT1, TREM2, TRERF1, TRH, TRIB1, TRIB2, TRIL, TRIM10, TRIM13, TRIM15, TRIM2, TRIM23, TRIM31, TRIM35, TRIM52, TRIM59, TRIM69, TRMO, TRMT10B, TRMT11, TRMT13, TRNP1, TRPC1, TRPC3, TRPC5, TRPM3, TRUB1, TSHZ2, TSLP, TSNAXIP1, TSPAN18, TSPAN2, TSPAN5, TSPAN9, TSPO2, TSPYL2, TTBK2, TTC12, TTC13, TTC16, TTC22, TTC39B, TTC39C, TTC9, TTLL2, TTLL9, TTN, TUBB1, TULP4, TXK, TXNDC2, TXNDC5, TXNIP, UACA, UBASH3A, UBD, UBE2J1, UBL3, UBTFL1, UBXN10, UCN2, UCP1, UGCG, UGT2B10, UNC5CL, UPK2, UROC1, USP28, USP40, USP42, USP44, USP46, USP53, USP9Y, USPL1, UTP15, UTS2, UTY, VAMP4, VCAM1, VCAN, VCPKMT, VHLL, VIM, VMO1, VMP1, VN1R1, VNN2, VPREB1, VPREB3, VSIG1, VSIG4, VSTM4, VWC2L, WASF3, WDR37, WDR38, WDR44, WDR86, WDR88, WDR89, WFDC5, WNK2, WNT1, WNT10A, WNT16, WNT5A, WWC3, WWP1, XAF1, XBP1, XCL1, XCL2, XIRP2, XPR1, YOD1, YPEL1, YPEL2, YPEL4, YPEL5, ZAP70, ZBBX, ZBED2, ZBED6, ZBED8L, ZBP1, ZBTB14, ZBTB18, ZBTB20, ZBTB21, ZBTB38, ZBTB40, ZBTB41, ZBTB6, ZC2HC1A, ZC2HC1C, ZC3H12B, ZC3H12D, ZC3H6, ZCCHC14, ZCCHC18, ZCWPW2, ZDBF2, ZDHHC11B, ZDHHC13, ZEB1, ZFAND2A, ZFAND4, ZFHX3, ZFP1, ZFP28, ZFP3, ZFP30, ZFP36L1, ZFP90, ZFY, ZFYVE28, ZFYVE9, ZHX2, ZKSCAN8, ZMAT1, ZMAT3, ZMYM1, ZNF101, ZNF12, ZNF14, ZNF143, ZNF157, ZNF174, ZNF182, ZNF184, ZNF208, ZNF211, ZNF236, ZNF248, ZNF25, ZNF26, ZNF266, ZNF276, ZNF280B, ZNF287, ZNF302, ZNF318, ZNF329, ZNF331, ZNF345, ZNF350, ZNF354B, ZNF365, ZNF385B, ZNF394, ZNF407, ZNF432, ZNF44, ZNF441, ZNF442, ZNF449, ZNF470, ZNF484, ZNF485, ZNF487, ZNF510, ZNF518B, ZNF540, ZNF541, ZNF546, ZNF549, ZNF559, ZNF567, ZNF568, ZNF569, ZNF570, ZNF571, ZNF583, ZNF585A, ZNF585B, ZNF596, ZNF600, ZNF605, ZNF621, ZNF624, ZNF641, ZNF648, ZNF678, ZNF682, ZNF683, ZNF699, ZNF707, ZNF721, ZNF737, ZNF75A, ZNF782, ZNF791, ZNF80, ZNF805, ZNF827, ZNF829, ZNF831, ZNF84, ZNF853, ZNF891, ZNFX1, ZSCAN16, ZSWIM3, ZSWIM5, ZUP1, ZZEF1
Column: 41467_2026_72666_MOESM4_ESM.xlsx-TableS14-Unnamed_0

Paper: PMC13392041 (part 2 of 2)
